Paper: PMC8101527
Source: Rummagene, which extracts columns of genes from supplementary tables. Genes are given as human symbols even where the study used another organism, and not in the table's order.

Column: GHFBB-14-123.nxml--molecule_X
Caption: p-value < 0.05 being considered significant. The results of this analysis are listed in **Table 3**  Differential correlation analysis resultBMI1CYFIP2PYROXD1PIM3PPARACTSCIL2R
Genes (6): FOXM1 PYROXD1 IL2RA CTSC MCTP1 PPARA

Column: GHFBB-14-123.nxml--molecule_Y
Caption: p-value < 0.05 being considered significant. The results of this analysis are listed in **Table 3**  Differential correlation analysis resultBMI1CYFIP2PYROXD1PIM3PPARACTSCIL2R
Genes (7): PPARA PIM3 IL2RA CTSC PYROXD1 BMI1 CYFIP2
